Gene lists read by software from the paper's tables and supplementary files (Rummagene). Names were converted to human gene symbols, whatever the organism studied; row order is not kept.

Genes (6): ACTB B2M GAPDH RPLP0 RPS18 YWHAZ
Column: pone.0149171.s005.docx-0-Gene_Name
Caption: quality of the amplified single cell DNA (The primers of TaqMan were in the **S1 Table**)  The primer of the TaqMan.(DOCX)  Click here for additional data file

Paper: PMC4764296
